Paper: PMC8692450
Source: Rummagene, which extracts columns of genes from supplementary tables. Genes are given as human symbols even where the study used another organism, and not in the table's order.

Column: 41598_2021_3709_MOESM1_ESM.doc-1-Table_s2_Detail_information_of_the_173-gene_panel_in_next-generation_sequencing_platform
Caption: In all **1**  Supplementary Tables
Genes (16): ACTB, B2M, CARD11, CD79B, CXCR4, EGR2, FLT3, ID3, KDM6A, MEF2B, NT5C2, POU2AF1, RPS15, SMC1A, TERF2IP, USP7

Column: 41598_2021_3709_MOESM1_ESM.doc-1-Table_s2_Detail_information_of_the_173-gene_panel_in_next-generation_sequencing_platform_1
Caption: In all **1**  Supplementary Tables
Genes (16): ACTG1, BCL11B, CASP10, CDKN1B, DDX3X, EP300, FOXO1, IDH1, KIT, MPL, PAX5, POU2F2, RRAGC, SMC3, TET2, VAV1

Column: 41598_2021_3709_MOESM1_ESM.doc-1-Table_s2_Detail_information_of_the_173-gene_panel_in_next-generation_sequencing_platform_2
Caption: In all **1**  Supplementary Tables
Genes (16): AKT1, BCL2, CBL, CDKN2A, DDX41, ETNK1, FYN, IDH2, KLF2, MYC, PDGFRA, PRDM1, RUNX1, SOCS1, TLR2, VMA21

Column: 41598_2021_3709_MOESM1_ESM.doc-1-Table_s2_Detail_information_of_the_173-gene_panel_in_next-generation_sequencing_platform_3
Caption: In all **1**  Supplementary Tables
Genes (16): ALK, BCL6, CCND1, CEBPA, DIS3, ETV6, GATA1, IGLL5, KLHL6, MYD88, NSD2, PHF6, PRKCB, SAMHD1, SRSF2, TMSB4X

Column: 41598_2021_3709_MOESM1_ESM.doc-1-Table_s2_Detail_information_of_the_173-gene_panel_in_next-generation_sequencing_platform_4
Caption: In all **1**  Supplementary Tables
Genes (16): ALPP, BCOR, CCND2, CNOT3, DNM2, EZH2, GATA2, IKBKB, KMT2C, NF1, PIK3CA, PTEN, SETBP1, STAG1, TNFAIP3, WT1

Column: 41598_2021_3709_MOESM1_ESM.doc-1-Table_s2_Detail_information_of_the_173-gene_panel_in_next-generation_sequencing_platform_5
Caption: In all **1**  Supplementary Tables
Genes (16): ARID1A, BIRC3, CCND3, CREBBP, DNMT3A, GATA3, IKZF3, KMT2D, NFE2, PIK3R1, PTPN1, SF1, STAG2, TENT5C, TNFRSF14, XPO1

Column: 41598_2021_3709_MOESM1_ESM.doc-1-Table_s2_Detail_information_of_the_173-gene_panel_in_next-generation_sequencing_platform_6
Caption: In all **1**  Supplementary Tables
Genes (16): ASXL1, BRAF, BRINP3, CCR4, CRLF2, DTX1, GNA13, IL7R, KRAS, NFKBIE, PIM1, PTPN11, SF3A1, STAT3, TNFRSF1B, ZRSR2

Column: 41598_2021_3709_MOESM1_ESM.doc-1-Table_s2_Detail_information_of_the_173-gene_panel_in_next-generation_sequencing_platform_7
Caption: In all **1**  Supplementary Tables
Genes (15): ASXL2, BRCC3, CCR7, CSF1R, DUSP2, FAS, GNAS, IRF4, MAP2K1, NOTCH1, PKD1L2, RAD21, SF3B1, STAT5B, TP53

Column: 41598_2021_3709_MOESM1_ESM.doc-1-Table_s2_Detail_information_of_the_173-gene_panel_in_next-generation_sequencing_platform_8
Caption: In all **1**  Supplementary Tables
Genes (15): ATM, BTG1, CD28, CSF3R, EED, FAT4, GNB1, JAK1, MAP2K2, NOTCH2, PLCG1, RHOA, SGK1, STAT6, U2AF1

Column: 41598_2021_3709_MOESM1_ESM.doc-1-Table_s2_Detail_information_of_the_173-gene_panel_in_next-generation_sequencing_platform_9
Caption: In all **1**  Supplementary Tables
Genes (15): ATP6AP1, BTK, CD58, CTCF, EGFR, FBXW7, H1-4, JAK2, MAPK1, NPM1, PLCG2, ROBO1, SH2B3, TBL1XR1, U2AF2

Column: 41598_2021_3709_MOESM1_ESM.doc-1-ABL1
Caption: In all **1**  Supplementary Tables
Genes (15): ATP6V1B2, CALR, CD70, CTNNB1, EGR1, FGFR3, HNRNPA2B1, JAK3, MED12, NRAS, POT1, RPL10, SMARCA4, TCF3, UBE2A
